Paper: PMC10154040
Gene lists read by software from the paper's tables and supplementary files (Rummagene). Names were converted to human gene symbols, whatever the organism studied; row order is not kept.

Column: v1.xml-Table_1-Gene_name
Genes (20): AGRP, ALPI, ANGPT2, C1QTNF3, DPY30, EPHA2, F10, GDF15, GHR, IL18BP, NPPB, PLG, RSPO4, SPINK9, SPON1, STX7, SVEP1, TAGLN, WFDC2, YBX2
